Paper: PMC10779014
Gene lists read by software from the paper's tables and supplementary files (Rummagene). Names were converted to human gene symbols, whatever the organism studied; row order is not kept.

Column: ijms-25-00572.nxml--Genes
Caption: grade, were chosen as the baseline group for computing the log2 fold change (FC). **Table 8**  Names of target genes and their corresponding primer employed for mRNA quantificationBeclin-1m-TORUVRAGVPS34PTENULK1ULK2PI3KAKT
Genes (6): ULK1, ULK2, AKT1, PTEN, PIK3C3, UVRAG
